Paper: PMC10178441
Gene lists read by software from the paper's tables and supplementary files (Rummagene). Names were converted to human gene symbols, whatever the organism studied; row order is not kept.

Column: ijms-24-07868.nxml--Target
Caption: domain receptor tyrosine kinase 2 (DDR2), K-Ras, H-Ras, Src, and P2Y2 are listed in **Table 1**  List of qRT-PCR primers with respective 5′–3′ sequence. Primers were designed by NCBI primer blast, checked for alignment, and purchased via Eurogentec or QuantiTect primer assays (QT) were ordered from QIAGENPiezo1Piezo2TRPV4MMP1MMP3MMP13TIMP-2TIMP-1BMP-2Col1A1Col2A1IL6IL8IL4N-RasK-RasSrcP2Y2Integrin α1Integrin α5Integrin β1RAP2DDR2B2MTBPRPLP0
Genes (15): MMP13, CXCL8, RPLP0, TBP, TIMP1, MMP1, IL4, MMP3, RAP2A, TRPV4, P2RY2, DDR2, B2M, KRAS, IL6
